Paper: PMC6604191
Source: Rummagene, which extracts columns of genes from supplementary tables. Genes are given as human symbols even where the study used another organism, and not in the table's order.

Column: 13148_2019_683_MOESM6_ESM.docx-0-Gene
Caption: We first looked up proxy single nucleotide polymorphisms (SNPs) for each of the **6**  CpG sites and their association with methylation in the ARIES cord blood data. (DOCX 14 kb)
Genes (10): TIFAB, RUNX1, HSD17B3, LRRC14B, PARD3B, CTCF, MYO1G, ARL4C, RPAP2, FEZ1

Column: 13148_2019_683_MOESM4_ESM.docx-0-Gene
Caption: Adjusting for paternal smoking had no significant effect on maternal smoking estimates (Additional file **4**)  Paternal smoking-adjusted association results of exposure to maternal smoking during pregnancy and offspring peripheral blood DNA methylation for the top CpG sites. (DOCX 14 kb)
Genes (19): ZNF395, RUNX1, CYP1A1, ETHE1, NRP2, FAM184B, ANXA4, C11orf52, FRMD4A, PHAF1, OLFM1, CACNB4, GFI1, ARL4C, MYO1G, AHRR, PRRX2, GNG12, CNTNAP2
